Paper: PMC5033653 (part 20 of 20)
Gene lists read by software from the paper's tables and supplementary files (Rummagene). Names were converted to human gene symbols, whatever the organism studied; row order is not kept.

Column: NIHMS753666-supplement-2.xlsx-pVA07-GENE_SYMBOLS_CANONICAL
Genes (1894): TMX4, PSG8, HIRA, PCDHGA11, RP1L1, DNAJC6, ZNF618, TENM4, NEFH, GPC5, SIRT5, CCL4L2, CCDC74B, SFMBT2, NOP9, SKOR1, NPEPPS, TENT5A, ACSL6, TNFRSF8, LNP1, PLXNC1, SHOC1, STAB2, ALDH3A2, ITGA4, CEP250, ACR, PIK3CG, MDC1, CCDC154, SEMA4G, ZNF175, CUL9, ITGA3, DENND2C, FAM20C, GAR1, SCYL1, DEF8, RNF114, KRTAP5-1, TBP, RELB, PLAG1, RSL1D1, MTMR2, JMY, WDR83, PTPRO, TRPC7, TNFAIP1, AQP12A, KRT10, MTUS2, RBFA, CDON, CFAP46, METTL18, RGS1, LHPP, IL16, TBC1D9B, ARVCF, ASCL1, ANKRD10, ZCCHC2, KRTAP9-1, ABCC4, RIN3, ZNF534, GOLGA8Q, TRIM64B, SPP2, WNK4, ADAMTS18, PRPF40B, SLC26A11, SMARCD1, TRAFD1, OR2H1, GTF3A, MGAM, CCDC198, COQ8A, ECEL1, ARMH4, MGAT5B, CHGA, WNT10A, MEPCE, CHD3, SMG1, CCDC88C, PCDHA4, ALPI, ATP13A3, TALDO1, SLC71A1, SMLR1, CASKIN1, NIPA1, RALGAPB, ANP32A, THOC1, OR6C4, TMEM132B, OR10A3, APOA4, SLC4A8, EIF3B, VPS11, ACOT8, TBC1D28, HAUS8, PTPRF, DENND10, EHMT2, SAFB, RBFOX2, SIPA1L3, ITGAM, MEIS3, GPR179, PDE6C, GSDMC, BMP8A, EYS, DMBT1, FRK, TRMT2A, FECH, ARHGAP5, SLC46A3, MUC5B, CSF2RA, OR10H4, CDHR3, DPP8, ANKRD36, PCDHA8, CDC6, SLC38A10, LACC1, SP8, ZDHHC8, ADAM21, KDM7A, OR8B2, SMC2, MUC12, PRSS50, HYDIN, OR2T2, HLA-DQB1, TSTD2, GGN, ZNF880, RFC1, ENPP7, DSG2, CALHM1, CLEC18A, GSDMB, SLCO4C1, KRT19, TRPM2, ARMC3, ALS2, ING1, FCN1, HR, MUC7, ARHGEF28, PRKDC, TAS2R38, SPEM1, NPAT, WDFY4, ELMO1, CCDC175, ANKRD37, SLC12A7, OCIAD2, BMS1, TOPORS, LILRB4, PEX12, MBD2, KRTAP5-7, HMCN1, TMEM273, PRRG2, RBM14, NBPF12, FOXO6, MYRFL, ARHGAP4, CFAP300, MXRA7, HOXA5, CSHL1, ZIC5, PRXL2A, ZNF730, DAAM2, MAG, RFLNB, CHRNB1, PLEKHG5, USP32, SOX1, EIF3A, ATXN3, SLIT2, CLCN1, APOBR, CGN, KRT77, ZNF81, LRRC37A2, CHIA, FYB2, CXXC4, PRSS55, CBR3, WDR4, CHRNA4, PLA2G4C, GPR84, MTMR8, SLC25A21, NPY1R, NUDT16, NUP160, PLCB3, NAALADL1, FOXD3, SYNE1, MAB21L4, NLRP10, PIGT, RPRD2, PMEL, RDH8, DNAH1, USF3, MON1A, FMO2, LRRC37A, BTN3A3, USP42, HSPG2, RPL14, FBLIM1, PTPRG, KLK9, VSIG10L, WDR25, NBPF15, CELF5, SERPINF1, FGD5, DGKA, ZNF701, GPR150, IL12RB1, RGS12, SPATA31E1, WDR36, SPHKAP, CEP55, ZC3H3, IQCF3, APOL1, ATAD5, LRP6, SON, ZNF793, UNC119B, NUP210, GOLGA6L6, ACP2, MIGA2, SLC40A1, TDRD5, PLIN1, INF2, HEXA, NIPSNAP3B, MDH2, POTEC, KASH5, ATAD2, TMTC4, TCHH, RAI1, WNT6, GPR39, VPS13A, AP5Z1, FOXE1, POLR1E, OTOP2, ATP8B3, IL4R, PARP16, CNKSR1, TCERG1, ZNF91, GGT6, PRDM2, DACT1, ZNF181, MUC6, ALOX12, WDR81, IFIT2, NABP2, BAZ1A, RNF40, ITGB1, OR8U3, SOX9, NINL, OGFR, SPRN, SPATA31A3, SEMA3D, FAM180B, GNGT1, AZU1, NPBWR2, LHCGR, GPX1, EVPL, MAT2B, DMRTA2, NBEAL1, SEPTIN6, CYP2B6, PYGM, PIGV, KRT15, CYP2A6, KIF19, TBCE, PCDHB2, ABCA13, NEDD4, S100A3, IGFBPL1, LOC102724197, PRX, SLC1A7, MMP20, ULK2, AFP, ERICH1, CNTNAP3B, FCRL5, PDK1, GPRC5C, H3C2, STEAP1, GPD1, NOMO3, CCDC88B, HARBI1, MTERF1, ZNF71, SLC6A19, PLBD2, RREB1, MAN2C1, SP110, KRTAP1-1, CTRB1, NAT10, CARMIL3, EVC, MLH3, OBSCN, AIPL1, MIEN1, TFE3, REEP2, C4A, MRE11, ANKRD28, ANKRD31, ESF1, SLC4A4, PTPRB, CHD8, ARL8B, NEB, CEP192, DACT2, TRIM23, PKD1, ZNF780A, ADAMTSL3, WIPF3, CTAGE15, RNF207, ARHGEF40, MACF1, ZNF674, PPL, DRD1, LRRC17, NFATC1, CUL4A, ZNF878, FADS6, PCDHB3, KRT79, KLLN, CTAGE8, DLG2, TAF4, EEF1D, IRGQ, ANO10, VARS1, DRC4, LAMA1, AIMP2, GOLGA8S, PPM1F, ESX1, ZC3H4, FAM216A, SH2D7, SCAF4, TLL2, PKD1L1, APOBEC3B, FAM120B, FAAP20, GPC1, SOX21, NOTCH4, FOCAD, OR2F1, FKBP5, RPL3L, OR51A4, IBTK, KMT2C, SPINK5, SLC18A1, KIF13B, NBPF1, NOTCH1, AMELY, ZNF93, IFIT3, PKD2L1, WDR41, CREBBP, BRICD5, PIK3C2G, MEFV, KLHDC4, POTEE, EVI5, HLCS, ZNF66, ZNF283, TMEM11, TBC1D12, RSPH6A, OR6B1, FBN3, DRC1, NBPF6, AFAP1L2, ADGRG3, ZNF649, TMEM186, KCNJ12, MRFAP1L1, APBA3, OTOG, GLDC, SFT2D3, TRAP1, ATP2B2, C10orf62, CYB561D2, PRG4, TKT, SCAF11, REEP6, SHISA4, LRRC45, C19orf18, TMEM54, LRTM3, F5, WNT10B, KRT25, GAB2, ABI3BP, MYOM1, ZNF236, PLSCR4, ZSWIM1, PLIN4, SKA3, STOML2, PPHLN1, PTPN13, MYRIP, FLNB, SPATA20, TRAK1, SATL1, SRRM2, NKPD1, MAP3K21, RGPD3, GOLGA8T, FAT1, ERBB4, SUPT6H, POLR3A, ZNF814, VCL, SMG7, PSMB9, RARS2, METTL24, UNCX, PSG9, NLRP13, PRRC2B, DCBLD2, WDR53, WHAMM, CLPS, SDIM1, NRBF2, POP1, FAM8A1, KIAA1614, ZNF664, CLBA1, FOXD4L3, AP1G2, CCDC59, AKAP11, CENPW, MAD1L1, ZFR2, SVIL, SLC20A2, KRTAP10-6, FUT3, SOAT1, PRSS21, CANT1, CNR2, PLBD1, CD248, PYCARD, IGFN1, DAOA, NDUFA6, ZNF333, AP1M2, TAL1, ZNF629, ZNF620, PRRC2C, PARP1, NRG2, RBM20, H2AC4, CLEC4D, RIN2, SH3TC1, TPSAB1, CLTCL1, SEMA3E, FGG, OR9I1, PROCR, ADAMTS14, KTN1, DDX51, SH3RF3, VWDE, OR4L1, TAS2R42, TOM1, TREM1, KYAT1, STK40, ATXN1, HGD, KCNK15, LAMA4, BNIP5, EGFL7, RAI14, KBTBD3, HIC2, TLX3, OR5P3, ATRAID, PCCA, KLK15, TSC22D1, OR5B3, DGKG, DEFA5, NEFM, LMO7, SLC27A5, TAS2R5, TERB2, ELN, CLCN3, PTPRN2, TRIM3, WDR17, ZFP1, STAT4, TCOF1, DUSP6, MATN4, ZNF850, ANHX, CYP2D6, LDAH, FOXR1, SLC44A2, XPNPEP3, GBP5, PUM2, CDC14A, MYH9, NBPF10, ZNF543, ARHGAP27, TRIM66, MYOM3, NRXN1, SRFBP1, DOCK5, FCF1, REXO4, KIT, CCDC91, CUX2, CTBS, KLHL11, INSL5, FSTL4, INTS1, OR5I1, ZSWIM4, SLC35B4, PRAMEF4, HEATR3, MLKL, ZFAT, MRTFB, SELENBP1, CPOX, TEC, CDK11B, VANGL2, KDM4C, DSEL, CCDC81, CLASRP, UMODL1, MLLT3, PAGE1, AKAP9, HCN1, FAM47C, BEND7, PSMB11, MSTN, GRIA4, ADPRH, AGAP6, BRCA1, ZNF443, TAS1R2, ARRDC1, RUFY3, FANCC, CDC42EP1, HHIPL2, INSYN2A, FAM24A, RTRAF, FAM47A, VIL1, KRTAP10-2, MUC3A, MROH2B, BCAR3, TYRO3, PCDHGA7, RIC8B, NES, CCDC163, YEATS2, GH2, TBCK, CNTF, SCUBE2, OR52B2, EPPK1, RTCA, PCDH12, TIMCC, ERAP2, PMPCA, PLEKHH1, HRC, ANO6, RGP1, IDH1, ZNF559, ARSD, CEACAM16, GSPT1, KRT78, KIF26B, NRAP, AGAP3, VPS13C, OR1M1, MED24, KIAA0232, ANKS1A, RGS14, AP4M1, PCSK4, LSMEM1, DLC1, NBPF20, GRM2, POLK, WFS1, HLA-B, SLC44A4, VASN, BPTF, SMIM43, SORD, PRB1, CPZ, PENK, GPSM1, ARHGEF5, GDPD2, GMPPB, MECR, AEN, CPVL, DDX42, KNDC1, DNAH2, PNPLA6, MUC16, MUC22, SDF2L1, SYBU, COPZ2, PPIC, PTTG1IP, IRX1, PMEPA1, FTO, OR4F6, AHNAK, RTKN2, PON3, WWP1, ADAMTS2, C6orf132, PCDHA11, ZBTB4, TM9SF2, PCDHB6, SLFN12L, MAP4K4, TRAF2, GOLGA6C, BTN3A2, GARIN1B, PAWR, NUDT19, CRISP2, LYST, VGLL3, ANKRD20A1, KRTAP10-1, NCAPG, DDX31, RIOX2, SLC29A2, PRDM12, MFGE8, RTN4, FRMD4A, TNRC18, NPIPB5, OR13D1, TRIM22, FARSA, TCP11, CAPRIN2, TAPBP, CDYL2, RANBP17, PHAX, RSRP1, GAN, ANXA5, DNAH17, USP17L17, TRIAP1, SAMD1, DKK4, CLDND2, BCR, IFT122, HP1BP3, SCN4A, BLZF1, HARS2, ACTBL2, SPAG5, LRRCC1, PHACTR4, SLC26A4, SELENOV, ENDOV, SPO11, LMNTD1, CBS, RAPGEF1, FMO5, PPM1G, CLCA2, MCC, TEKT2, LMOD1, SIGLEC5, TRIM71, NTRK3, ATP8A2, NBAS, RFX1, ASIC4, CAPN14, SCN1A, ASB15, QSOX1, SUSD1, ATRX, FREM3, ASPN, IFI16, MANSC4, ALOX15B, QTRT2, CKM, SARM1, DYNC2I1, CDHR5, VWA5B1, MICU2, SEMA7A, TTF1, NUTM1, CASZ1, GZMB, CEP350, NELL2, CDH19, WRAP73, ANKRD26, BRINP3, NPIPB11, ERCC4, ZNF337, TBC1D5, TP53BP1, PPME1, LTBP2, YIPF3, BNC1, DYSF, AFF2, NID1, DUSP23, NOX1, SCARA5, ZNF30, FASLG, FZD2, IKBKE, TPO, DENND1A, MRPS34, TPPP2, SRSF12, PIDD1, SART1, SEZ6L, MAN1A2, CCDC150, SLC3A1, FCSK, CNTNAP3, PKM, FAR2, HTRA3, CARD10, SP140L, TACC3, ZNF732, METTL13, LGALS12, OR4K13, ID4, COL6A3, PCLO, BRI3BP, SLIRP, OR8A1, MYO1A, PNPLA7, LRP1B, MEGF8, DNHD1, KRTAP10-4, FANCB, PLCXD1, LRGUK, OR11H1, SLC4A11, FRMPD1, ADCY8, GPBAR1, RIMBP3, ZFHX4, SSRP1, DENND5B, FNBP4, MAGI1, MRNIP, SYTL4, EXOC3L1, GRAMD1C, HLA-A, BRD10, P2RX7, FREM2, LIX1, ANXA10, MTCL2, PRR21, KMT5B, CRACR2A, FSCB, CRNKL1, MNDA, LRRC37A3, TNS1, USP34, CD101, OBSL1, RBM25, PHGDH, FOXD4L6, CNOT2, LZTS1, EP300, RUSC2, PRR23D1, DMGDH, GLP1R, PILRB, GJC3, FAM194C, PCDHA1, GARIN4, ZNF469, OR6N1, NYAP2, A2ML1, HIF1A, STARD13, CIMAP1D, ABCG5, SHANK1, DOCK2, RPS6KB2, ATF7IP, HLA-DQA1, OTOA, ZBED3, CHEK2, OR2T34, SRSF4, TPSD1, KPRP, RELT, SBF1, TRMT11, SYCP2, SIGLEC14, KANSL1L, NOP14, NCOR2, OR5AC2, KMT2E, PRB4, UBQLN4, ERVMER34-1, PRDM13, MYH8, MGARP, PRDM9, NAV1, AVPR1B, TEAD4, TPRX1, TEX15, LAMA3, KRT86, CEP104, CNBD1, CEACAM6, DCLK1, USPL1, AHNAK2, RASA2, EVL, KRTAP5-5, SPTBN5, RNF19B, MYH4, CISD1, ADAM8, ZNF141, PLXNB1, SMARCA4, EXO5, COMMD4, SLC2A4, ZNF587, HEBP2, CEP164, DSPP, OLAH, CRISPLD2, THBS2, GRM1, NFYC, ZNF546, TIGIT, TBC1D2B, PRKRA, ZMYM6, PTX4, TTC7A, HRG, IRF5, GSDME, PPP2R1A, MMADHC, SAMD9L, MYRF, LAMB1, ARHGAP23, C19orf47, MAML1, ASXL3, TRIP11, PEG3, CTDSP2, ANGPTL6, RGL3, ERMP1, PCNX3, SPTBN2, TMPRSS2, MUS81, SCNN1B, RUMY4, XAB2, SEC61B, CALML6, POU4F1, TMCO4, ADGRG4, SPATA2L, PDCD11, ITGAE, LAP3, DSG4, EVA1C, LILRA3, MOGAT1, RFNG, ARHGAP33, TAF1C, TBC1D3G, FOXI2, MDN1, GLP2R, LIAT1, C10orf120, HEATR9, APOB, FMO3, VEGFB, LRRIQ1, PPP1R3A, MPC2, YLPM1, SAAL1, ZNF669, OR6K2, DSG3, PDZK1, MCM8, FOXK1, TMF1, LRFN1, ATN1, NUDC, KLHL20, FCHO1, CYP2F1, ZDHHC5, CACNA1S, FMN1, PLEKHG4, SALL4, SEC16A, TRIM56, ATG7, CEL, USP17L18, MGAT5, MRPL52, VEPH1, PKP2, MELTF, PRAMEF1, CFAP96, LAMC2, FAM186A, ADD2, FOXD4L5, STK24, F3, ZIC3, MUC4, MADCAM1, MYH15, SLCO1A2, DLEC1, ZXDB, KAT2B, DEFB126, MLH1, SEC24B, METTL16, PPP1R15A, PRB2, ANKRD18B, PIGP, ALPK3, CCDC71, CATSPER2, CCAR2, ZFYVE19, ZAN, IDH3A, TMBIM6, SHANK3, ADARB2, SIVA1, GPR83, DGKH, CELA3B, KIAA0513, HRNR, PKHD1, TSPY10, INTS4, TOR1AIP1, MICALL2, NXF1, MAGEC1, TRABD2B, CFAP157, AAAS, ZNF284, COL6A1, HAGHL, FGFBP1, E2F1, DNAAF2, CCDC177, PRAMEF2, KRTAP4-7, PIK3R5, KRTAP5-4, DLX6, GPRC6A, IL17RE, BTNL9, CMYA5, CAPS2, ZNF540, ZSCAN29, DCHS2, RAPGEF6, SERPINB8, LRAT, RORC, ZNF106, PYDC2, COG6, MYL3, C22orf15, SETD1B, CEP85L, MEAK7, ZNF227, LCOR, RETSAT, KIAA2013, KDF1, EPHA8, SRRM5, PNN, SLC38A6, DTNB, APRT, GRID1, BTBD6, FAM53A, MICAL2, ZNF804A, DCAF8, NSUN4, ADAM30, PIK3R6, NDUFV3, MRPS23, CNTN4, C1QTNF9B, OPN1LW, SDR9C7, TRIM42, MX1, CRYBB3, FAM161B, BRD2, PABPC3, UTRN, COL20A1, NLE1, TPK1, PKN1, DRD4, SHISA7, TTC21B, CAND2, ZNF550, GRM8, XPO7, PARP14, CFAP100, NOP2, MOV10L1, CLINT1, FAT4, CTSZ, BPIFB6, ZNF804B, QSER1, ZNF302, PDHX, MYBPC1, DDX20, ATCAY, ASNSD1, BIRC6, ZNF578, MICAL3, VPS13B, ZKSCAN8, ZNF721, ZNF205, NUPR2, IQGAP2, HABP2, MUC8, RNF44, OR56B4, XPO6, GADL1, PABPC1L, SNAPC4, SLC6A11, TSHZ1, PPP1R1B, ITGAD, PTCHD3, OTUD1, CORO1A, OCLN, VSIG2, CD163, IDS, PDE4D, NUDT12, UTP18, CACNA2D2, DBNDD2, SLC5A4, MCU, UBXN1, TMEM41A, OFD1, FTMT, CAPNS1, ZNF708, ATP12A, SSTR5, HLA-DRB5, EFS, FRMD4B, HOMER2, SKIDA1, NOMO1, OXA1L, ARHGAP20, ROBO1, TPM4, MSMO1, CHRD, SCEL, FLG, B3GNT4, MAPKBP1, KISS1R, MESP1, ZC3H13, ELAPOR1, TMTC1, ESYT2, JRKL, ANPEP, TMEM128, CCR9, CLIC3, SMC4, TNK2, NUTM2B, SLC36A2, SLC5A2, MAML3, CARD14, BRD1, PMM2, SPDYE1, SSTR1, DGKQ, ARHGDIB, AGBL1, ZNF155, PTPRQ, LRRK2, ZNF747, HELZ, OR2T3, NUTM2D, POMGNT1, GALNT11, TCF20, MAGI3, KDM8, FASN, CEACAM8, BMAL2, GOLGA8N, SPTA1, DDX49, RFPL4AL1, GOLGA6L10, MT3, RCC1L, SIMC1, ACKR2, CCDC178, FGL1, ASXL2, OR51F2, DUT, PROM1, TNS2, CLEC18B, CIZ1, NKX2-8, WASF2, COL5A2, ESRRA, ZNF142, DZANK1, HAUS6, FTCD, PAH, AACS, MASP1, PPP2R5C, AKAP13, ACBD5, IRAG1, KCNN3, KRT8, USP40, CLCA4, FLYWCH1, TESPA1, NUAK2, ITPKB, RNASEH2B, TYR, NCAPH, CSMD3, ITGA7, AP4S1, PER3, PDGFC, CARS2, CPEB2, FCGBP, RYR3, TNRC6C, PRAM1, ATP5F1D, NUBPL, MROH6, TOP2B, GDF11, SDC3, DGKZ, LOC102724971, CDH4, ST18, CACTIN, ADAM18, VSIG4, C20orf202, MOGS, CYP4B1, OPN3, TLR2, SLC7A6OS, KRTAP13-1, RGPD4, ZNF235, C1orf87, CD274, CNOT12, SLC22A25, PSD2, C16orf89, UBA7, FOXD1, PCDHGA4, TRIM73, RNF170, EP400, FOXL1, GLIS2, AMIGO1, IRF2, TRAF3IP2, LILRA6, C8orf33, FOXO3, SPAG17, PITRM1, SPOCK2, SLC51A, KLC3, LLGL1, ELOA2, CHAT, POLR2A, ESPNL, RBMXL3, MUC21, POLG, LPIN1, SLC25A41, NUP42, KCNH4, FNDC1, DDO, CLEC4M, ACACA, ABCA12, AR, MTBP, SYNM, CHCHD6, WDR87, SMARCA2, OR5H2, ARMCX4, VWA5B2, KCNC3, ATG2A, LILRA2, ROBO4, ZNF100, ECE2, ZBED6, ATP13A5, ZDHHC19, TTN, FAM78A, TRIM72, SLC2A4RG, FGD2, PTGER3, SCNN1D, ALMS1, CORO1B, IKZF2, VHL, OTULIN, PDLIM5, CILP, PCDHA9, RERG, ADAM28, OR4S1, PGK2, KLC4, TJAP1, HLA-DRB1, SLC45A4, NCAPG2, SVEP1, ASPM, ZNF609, NCKAP1L, ADGRB1, POU6F1, RRP12, CELSR1, TPH2, PCP2, TBXAS1, PEX14, PEAK3, SPMIP9, SSBP4, TMC2, AVEN, CKAP4, ANO9, UBR4, TAS2R40, PLSCR1, PCK1, FCN2, PDXDC1, EFEMP2, FBXW5, EIF2AK4, D2HGDH, VPS41, LAMA5, CTSK, SLC9B1, DNAH10, PPP1R26, FAM90A1, IL11, MYH13, TAS2R31, PRMT3, KRTAP9-8, PARVG, FFAR1, LXN, SVOP, ABCB1, GFY, GP1BA, PCNX1, KCNK6, P3H3, FBXO32, DACH1, ARHGAP40, HDGFL2, OR52W1, SLC16A14, KMT2B, ZNF827, SENP5, REXO1, MYH3, DAP, TMEM247, PPRC1, BTBD2, UBR2, SYNE2, ANKRD24, LTN1, PATJ, SLC33A2, PEX5, NSUN7, ITLN1, SECISBP2, OR7A17, ZNF37A, KAZALD1, POU6F2, SLC9A3, ZNF571, HEXD, CEP290, KRT73, TNIP3, KALRN, DNAH11, RTL4, FCGRT, ANXA3, TBC1D3C, NOMO2, HROB, ZNF257, FOXK2, SLC25A36, NKD2, TRIP13, KRTAP6-3, DLG5, KRTAP5-10, C1orf94, NPHP4, OR5H15, CCDC116, C6, ST6GAL2, ZFHX3, TM2D3, TRIOBP, ZNF716, PSMD8, FSCN3, TLL1, SLC25A29, CTDSPL, SIGLEC1, DOK7, OR8U1, EIF4B, CFAP43, SHROOM4, TRUB2, NOD2, IQCE, CDHR1, PRUNE2, GAGE2A, H3C1, ITGA8, CTTNBP2NL, C8A, CDH2, RCN3, OVCH2, ARHGEF12, CELA3A, POU3F4, LRP5, ALG13, H2AJ, TUBGCP6, MMP11, CLDN23, EIF3L, KRT38, EPHA2, DPEP3, AAR2, CST1, KRT18, AFF4, FAM76A, EPS8L3, A3GALT2, GCFC2, NFATC2, SMYD3, SLC8A2, ELFN1, EFHB, HYAL2, AGAP5, HTR3E, PEX26, ZNF560, MMP2, ZDHHC11, ENDOD1, COL5A1, MICU3, HMX3, COL6A5, TUBA8, COIL, DGAT1, DYNC2LI1, KRTAP4-3, BRWD1, APEH, TBPL2, MAP3K11, MUC17, ANKRD11, STUB1, GOLGA8O, KRT6C, DNAH7, HTT, LY6G6C, RECQL5, DHRS12, RIMKLB, CEMIP, TXNDC2, RAD54L, SEMA4B, VWA3A, KRTAP10-5, RAPGEF2, DIAPH1, PCM1, ZNF790, SUOX, PLIN5, SPATS2, USH2A, ITGB2, ATP2A3, LOX, VWF, GALNT6, SLC22A1, SLC5A3, KRTAP12-2, OR2A4, MYO9A, FLNC, OR2T35, IL36R, LAMA2, USHBP1, TMEM132D, VSIR, CPXM2, ITGA6, BAAT, PDZRN4, WEE2, PI4KA, DCAF8L2, SS18L1, SLC35H1, MYO5A, SIX1, GHRHR, ZNF184, NPIPB15, AFF3, GPR137, DDX60L, DDX24, RNF213, VRTN, CSF3R, MAFA, SLC7A2, MX2, LY6E, PCNT, HRCT1, PPP5C, PTPRZ1, MUC19, KLHL30, PLEKHG4B, MCHR1, PCDHB4, DCHS1, MANBA, CNTNAP4, LRRC53, RBP3, AIRE, HTR3D, STOX1, ERBB2, PTPN14, DHX33, FBXO44, FAM174A, COL21A1, CFTR, FURIN, RRP7A, ALKBH3, ARID5A, CIITA, S100A9, SHC2, ATXN7, FAT2, PPP1R9B, FLG2, SDK2, IFI30, SFI1, PCDHA13, ITGB8, SOX3, TMPRSS12, ATAD3B, SLC1A6, SORBS1, ALPG, TUSC3, KRTAP4-8, POU4F2, NINJ2, TTF2, OR4F17, DOCK8, RCAN3, PLA2R1, PSD4, CFHR2, PBXIP1, CYP4A22, YJU2, SPATA19, MUCL3, SSH3, TMPRSS11D, SP3, WNK1, MGLL, HGFAC, BPIFA2, ZNF541, TECPR1, ANKRD18A, C3orf52, ZFPM2, PFKFB3, LRRFIP1, POTEG, NUP205, GOLGA8H
